Paper: PMC12845513
Source: Rummagene, which extracts columns of genes from supplementary tables. Genes are given as human symbols even where the study used another organism, and not in the table's order.

Column: pharmaceuticals-19-00143.nxml-Table_1-Target_Gene
Genes (13): HRAS, TWIST1, KRAS, GSDMD, KLF12, MAP3K8, MET, BCAT1, NR1I2, CCND1, EGR1, IGF2BP1, BDKRB2
